Gene lists read by software from the paper's tables and supplementary files (Rummagene). Names were converted to human gene symbols, whatever the organism studied; row order is not kept.

Genes (18): CCL1 CCL11 CCL13 CCL14 CCL15 CCL17 CCL18 CCL19 CCL2 CCL20 CCL21 CCL3 CCL4 CCL5 CCL7 CCL8 CXCL10 CXCL9
Column: cmar-11-6691.nxml--Genes
Caption: Detection System (Life Technologies, Carlsbad, CA, USA). The specific primers used are presented in **Table S1**  Primers for real-time quantitative polymerase chain reaction analysisCCL1CCL2CCL3CCL4CCL5CCL7CCL8CCL9CCL10CCL11CCL12CCL13CCL14CCL15CCL17CCL18CCL19CCL20CCL21CXCL9CXCL10

Paper: PMC6646800
